Paper: PMC13489951 (part 1 of 9)
Source: Rummagene, which extracts columns of genes from supplementary tables. Genes are given as human symbols even where the study used another organism, and not in the table's order.

Column: 41586_2026_10703_MOESM3_ESM.xlsx-ST6-Unnamed_2
Genes (1489): AAK1, ABCC1, ABCC4, ABHD17B, ABHD2, ACBD5, ACIN1, ACTB, ACTG1, ACTN1, ACTR2, ADA, ADAM17, ADCY7, ADGRE5, ADIPOR2, ADK, ADRB2, AFF1, AGO1, AGO3, AGPAT3, AGPAT4, AGPAT5, AGTPBP1, AGTRAP, AHNAK, AHR, AIDA, AK2, AK4, AKAP13, AKAP8, AKIRIN2, AKNA, AKT2, AKT3, ALCAM, ALDH4A1, ALDOA, ALKBH5, ALS2, AMD1, AMDHD2, AMN1, AMZ2, ANGPT1, ANK1, ANKLE2, ANKRD10, ANKRD13D, ANKRD17, ANKRD28, ANKRD42, ANKS1A, ANP32A, ANP32B, ANTXR2, ANXA1, ANXA2R, AP1G1, AP3M2, AP4S1, APBB1IP, APEX1, APEX2, APOA1, APOLD1, ARAP1, ARF1, ARF4, ARF6, ARFGEF1, ARHGAP1, ARHGAP15, ARHGAP22, ARHGAP25, ARHGDIA, ARHGDIB, ARHGEF2, ARID1A, ARID1B, ARID2, ARID4A, ARID4B, ARID5A, ARID5B, ARIH1, ARK2N, ARL5B, ARL6IP5, ARL8A, ARMC8, ARPC2, ARPC4, ARPC5L, ARRDC2, ARRDC3, ARSG, ARTN, ASAH1, ASF1A, ASH2L, ASXL1, ASXL2, ATAD2B, ATAD5, ATF4, ATF7, ATF7IP, ATG13, ATG16L2, ATG7, ATOSA, ATOSB, ATP11B, ATP2A2, ATP2B4, ATP2C1, ATP6V0D1, ATP6V1A, ATP6V1G1, ATP8B4, ATXN1, ATXN2L, ATXN7, AUH, AZI2, AZIN1, AZU1, B3GNT2, B3GNT5, B4GALT5, B4GALT6, B9D2, BACH1, BANP, BAP1, BAZ1A, BCL11A, BCL2, BCL2L13, BCL6, BCLAF1, BICD2, BLOC1S6, BMI1, BMP2K, BNIP3L, BRCA2, BRD2, BRD4, BSDC1, BSG, BTBD19, BZW1, C11orf71, C12orf57, C16orf54, C1orf174, C21orf58, C2orf92, C6orf62, C9orf72, CAB39, CACYBP, CALCOCO2, CALM1, CALM2, CALM3, CANX, CAP1, CAPG, CAPRIN1, CAPZA1, CAPZB, CARD8, CARS2, CASP8, CAT, CBLL1, CCDC169, CCDC47, CCDC6, CCDC88C, CCDC91, CCDC97, CCND3, CCNI, CCNL1, CCNT2, CCP110, CD164, CD180, CD244, CD2AP, CD34, CD36, CD40LG, CD44, CD47, CD53, CD55, CD58, CD68, CD69, CD74, CD82, CD84, CDADC1, CDC14A, CDC42, CDC42EP3, CDC42SE2, CDC50A, CDC6, CDK13, CDK17, CDK6, CDKAL1, CDKN2C, CDV3, CEBPA, CEBPD, CELF2, CENPN, CEP135, CEP295NL, CEP350, CEP63, CEP68, CEP76, CERS6, CFAP45, CFLAR, CGGBP1, CHD1, CHD2, CHIC2, CHMP2A, CHRAC1, CHST11, CHSY1, CIC, CKS2, CLCN6, CLCN7, CLDN15, CLECL1, CLK1, CLK3, CLN3, CLTC, CMTM6, CNBP, CNOT2, CNOT6L, CNOT8, CNPY3, CNST, COL23A1, COP1, COPB2, COPS5, COQ8A, CORO1C, CORO6, COTL1, COX20, CPD, CPEB2, CPEB4, CPNE1, CPSF7, CPT1A, CREB1, CRIP1, CRYBA1, CSDE1, CSF2RB, CSGALNACT1, CSGALNACT2, CSK, CSNK1A1, CSNK1D, CSNK1G2, CSRNP1, CTBP1, CTCF, CTDNEP1, CTDP1, CTDSP1, CTNNBL1, CTSB, CUBN, CUL4A, CUX1, CWC22, CXCR4, CXXC5, CXorf49, CYB5D2, CYREN, CYRIA, CYRIB, CYTH1, CYTH4, CYTIP, DAD1, DAPK1, DAZAP2, DCAF11, DCAF12, DCAF8, DCK, DCTN4, DDAH2, DDI2, DDX17, DDX21, DDX5, DDX6, DENND4B, DENND5A, DERL1, DGKD, DHRS7B, DIAPH1, DIP2B, DIPK2A, DMXL2, DNAAF2, DNAJA1, DNAJB6, DNAJC16, DNAJC2, DNTTIP2, DOCK10, DOCK11, DOCK8, DOT1L, DRC8, DSE, DSTYK, DUSP10, DUSP21, DUSP6, DYRK1A, DYRK1B, E2F3, ECHDC1, EDEM1, EEA1, EED, EEF1A1, EEF2K, EFHD2, EFR3A, EGFL7, EHBP1L1, EIF1, EIF2AK1, EIF3A, EIF3B, EIF4G1, EIF4G2, EIF4G3, EIF5, EIF5A, ELF2, ELMO1, EMB, EMC3, EMID1, ENO1, ENOPH1, ENSA, EP300, EPB41, EPC1, EPGN, EPM2AIP1, EPS15, EPS15L1, ERAP1, ERCC5, ERG, ERGIC1, ERLIN1, ERP44, ESYT2, ETF1, ETS2, ETV6, EVI2B, EWSR1, EZR, FAM107B, FAM120AOS, FAM13B, FAM193A, FAM20B, FAM76B, FAM78A, FAR1, FAR2, FAXDC2, FBRS, FBXL17, FBXL20, FBXL5, FBXO11, FBXO33, FBXO34, FBXO38, FBXO7, FCHSD2, FEM1B, FERMT3, FGD4, FGFR1OP2, FGL2, FGR, FHIP2A, FIGNL1, FKBP2, FLCN, FLT3, FNBP1, FNBP4, FNDC3A, FNDC3B, FOSB, FOXC1, FOXK1, FOXO3, FRAT1, FRAT2, FRYL, FTH1, FTL, FUBP1, FUS, FYB1, FZR1, G3BP1, GAD1, GALNT2, GAPDH, GAPVD1, GART, GAS7, GATA2, GATAD2A, GATD3, GCA, GCLC, GDI2, GET1, GFI1, GGNBP2, GLIPR2, GMFG, GMIP, GMPS, GNA12, GNA15, GNAI2, GNAQ, GNAS, GNB1, GNG7, GNPTAB, GOLPH3, GPANK1, GPBP1, GPBP1L1, GPCPD1, GPD2, GPR132, GPR34, GPR65, GRAMD4, GRB10, GRK6, GSE1, GSG1, GSK3B, GTF2A1, GTF2A2, GTF2H1, GTF2I, GTPBP2, GUCY1A1, GYPC, H1-2, H1-5, H2AC15, H2AC6, H2AZ2, H2BC17, H2BC21, H2BC5, H3-3B, H3C10, H3C2, H3C4, H4C5, H4C9, HADHB, HAGH, HAPSTR1, HBE1, HBS1L, HCK, HDAC7, HDGF, HECTD1, HECTD4, HEMGN, HENMT1, HERC1, HERPUD1, HERPUD2, HEXIM2, HGF, HIF1A, HIPK2, HIPK3, HIRA, HIVEP1, HIVEP2, HK2, HLA-A, HMBS, HMGB2, HMGN2, HNRNPA0, HNRNPA2B1, HNRNPA3, HNRNPD, HNRNPK, HNRNPL, HNRNPU, HNRNPUL1, HOMER3, HOXA9, HOXB4, HPCAL1, HPGDS, HPS4, HSH2D, HSP90AA1, HSP90AB1, HSP90B1, HSPA8, HSPBAP1, HSPD1, HSPH1, IDH2, IER2, IFI16, IFNAR2, IFNGR1, IFNGR2, IGFLR1, IKBKG, IKZF1, IKZF2, IL10RA, IL17RA, IL1RAP, IL6R, ILF3, ILK, INO80D, INPP4A, INPP5D, INTS6, IPMK, IQGAP1, IQGAP2, IQSEC1, IRAG2, IRAK3, IREB2, IRF2BP2, IRF8, ISG20, ITGA4, ITGA5, ITGB1, ITM2B, ITPR1, ITPRID2, ITSN2, IVNS1ABP, JADE1, JADE2, JARID2, JMJD1C, JOSD1, JUNB, JUND, KANSL1, KANSL1L, KAT2B, KAT6A, KAT6B, KBTBD11, KBTBD2, KCMF1, KCTD20, KDM2A, KDM3B, KDM4C, KDM5B, KDM6B, KIAA0232, KIAA2013, KIF18A, KIF24, KIF2C, KIF9, KIT, KLF1, KLF10, KLF13, KLF16, KLF2, KLF6, KLF7, KLF9, KLHDC2, KLHDC7B, KLHL21, KLRF2, KMT5B, KPNA6, KRAS, KRCC1, LAIR1, LAPTM4A, LAPTM5, LARP4B, LASP1, LATS2, LBR, LCP1, LCP2, LDB1, LFNG, LGMN, LHFPL2, LIAS, LIMK2, LIMS1, LIN54, LITAF, LMNA, LMNB1, LMO2, LNPEP, LONRF1, LPXN, LRBA, LRCH1, LRRC8B, LRRC8C, LRRC8D, LRRFIP1, LRRFIP2, LTAP1, LTV1, LUC7L2, LUC7L3, LYL1, LYN, LYST, MACF1, MACO1, MACROH2A1, MAFG, MAFK, MAML3, MAN1A1, MAN2A1, MANBA, MAP2K3, MAP3K1, MAP3K5, MAP3K8, MAP4K4, MAP7, MAPK1, MAPK14, MAPKAPK3, MAPRE2, MAT2B, MATR3, MAZ, MBD6, MBNL1, MBNL3, MBOAT1, MBOAT2, MBOAT7, MBP, MBTD1, MCFD2, MCTP2, MCTS2, MDM2, MDM4, MED13L, MED14, MED25, MEF2A, MEF2C, MEF2D, MEGF9, MEPCE, METTL9, MEX3C, MFN2, MFSD1, MFSD2B, MFSD6, MGAT1, MGLL, MGRN1, MIA3, MIB2, MIDEAS, MIDN, MIER1, MINPP1, MIS18BP1, MLLT1, MLXIP, MNDA, MNT, MOB3A, MORC3, MORF4L1, MORN3, MPC1L, MPC2, MPO, MPP7, MPPE1, MPZL1, MRPL1, MRPS10, MRRF, MS4A6A, MSL2, MTDH, MTF1, MTMR3, MTSS1, MTX1, MXI1, MYADM, MYB, MYCBP2, MYG1, MYH9, MYO18A, MYO9B, MZF1, N4BP2L1, NABP1, NAGK, NAP1L4, NAPA, NARF, NARS1, NBAS, NBN, NBR1, NCK1, NCK2, NCLN, NCOA2, NCOA4, NCOA7, NCOR2, NCSTN, NDC80, NDRG1, NDUFC1, NEDD4L, NEDD9, NEK1, NEK7, NFAT5, NFE2, NFE2L2, NFIA, NFKB1, NFKBIZ, NFX1, NFYA, NIN, NINJ2, NIPBL, NLK, NMI, NPAT, NPR3, NR0B1, NR1H2, NR3C1, NR4A2, NRDC, NRF1, NRIP1, NRROS, NSD3, NSFL1C, NT5C2, NT5C3A, NUCB2, NUP153, NUP210, OAZ1, ODAD1, OGDH, OMA1, ORAI2, OSBPL5, OSBPL8, OTUD4, P2RX1, P2RX4, PABIR1, PABPC1, PACSIN2, PAG1, PAIP1, PALM2AKAP2, PANK2, PAPOLA, PARP16, PARP8, PARVB, PBLD, PBX2, PBX3, PBXIP1, PCBP1, PCM1, PCMTD1, PCNX1, PCNX4, PCSK1N, PDCD4, PDE3B, PDE4B, PDE7A, PDIK1L, PDZD8, PDZK1IP1, PEDS1-UBE2V1, PER1, PFKP, PFN1, PGAM1, PGAP2, PGS1, PHC3, PHF12, PHF20, PHF21A, PHF23, PHIP, PHKB, PHTF1, PICALM, PIGU, PIGV, PIK3AP1, PIK3CB, PIK3R1, PIK3R5, PIKFYVE, PILRA, PIM1, PIM3, PIP4K2A, PISD, PIWIL4, PJA2, PKM, PLA2G6, PLAC8, PLB1, PLD1, PLEK, PLEKHA2, PLEKHM2, PLEKHO1, PLEKHO2, PLXNB2, PLXNC1, PLXND1, PNP, PNPLA8, PNRC1, PNRC2, POLDIP3, POU2F1, PPCDC, PPIA, PPIL3, PPIL4, PPM1A, PPOX, PPP1CB, PPP1R10, PPP1R12A, PPP1R15A, PPP1R15B, PPP1R18, PPP1R21, PPP1R27, PPP2CA, PPP2R5A, PPP2R5C, PPP3R1, PPP4R2, PPP4R3A, PPP4R3B, PPP6R1, PPP6R3, PPTC7, PRDM16, PRDM2, PREX1, PRKACB, PRKAG1, PRKAR1A, PRKCB, PRKCH, PRKCQ, PRMT2, PROC, PROM1, PRP4K, PRPF38B, PRPF40A, PRPS2, PRR5L, PRRC2B, PRRC2C, PRSS1, PRSS8, PRUNE1, PRUNE2, PSMA6, PSMA7, PSMG1, PSTPIP1, PTBP3, PTDSS1, PTEN, PTGER2, PTGER4, PTGES3, PTK2B, PTMA, PTP4A1, PTP4A2, PTPN2, PTPN6, PTPRC, PTPRE, PTPRJ, PTTG1IP, PUM2, PURB, PWWP2B, PXK, PYM1, QKI, R3HDM4, RAB10, RAB11A, RAB11FIP1, RAB27A, RAB2A, RAB31, RAB40C, RAD17, RAD23A, RAF1, RALGDS, RANBP9, RAPGEF1, RAPGEF6, RASA3, RASGEF1B, RASGRP3, RASSF1, RASSF2, RASSF5, RB1, RB1CC1, RBBP4, RBBP6, RBKS, RBM14, RBM15, RBM23, RBM26, RBM38, RBM39, RBM47, RBMS1, RBX1, RCBTB2, RCOR1, RELT, REPIN1, RETREG2, RFFL, RFLNB, RFT1, RFX1, RFX2, RFX3, RFX8, RGL2, RHAG, RHBDD1, RHEX, RHOA, RHOH, RHOQ, RIC1, RICTOR, RIN3, RIPK2, RIPOR2, RLF, RMC1, RMDN3, RNASEK, RNF103, RNF130, RNF135, RNF138, RNF139, RNF187, RNF19A, RNF220, RNF34, RNF44, RNH1, RPL19, RPL32, RPL35A, RPL36A, RPL36AL, RPS6KA1, RPS6KA5, RPS9, RRBP1, RREB1, RSRC2, RTN4, RUFY1, RUNX1, RUNX2, RXRA, S100A10, S100A11, SAFB, SAMHD1, SAMSN1, SARAF, SATB1, SAXO6, SBNO1, SCAF1, SCAF11, SCARB2, SCHIP1, SCYL3, SDCBP, SDCCAG8, SDE2, SEC23B, SEC61B, SEC62, SECISBP2, SELENOO, SEMA4D, SENP6, SERINC3, SERINC5, SERP1, SERPINB1, SERPINB8, SERTAD2, SESN1, SETD2, SETD5, SF1, SF3B1, SF3B3, SFPQ, SGMS1, SGTA, SH2B3, SH2D3C, SH3BGRL3, SH3BP5L, SH3GL1, SH3GLB1, SHF, SHISA5, SHOC2, SIAH2, SIGLEC6, SIN3A, SIPA1L3, SIRPA, SIRT4, SKAP2, SKIDA1, SKP1, SLC12A6, SLC15A4, SLC16A3, SLC19A1, SLC20A1, SLC22A15, SLC22A16, SLC22A23, SLC22A4, SLC25A28, SLC25A37, SLC35A5, SLC35B1, SLC35H1, SLC36A4, SLC37A1, SLC38A1, SLC39A10, SLC39A11, SLC39A8, SLC40A1, SLC43A2, SLC43A3, SLC45A3, SLC45A4, SLC6A6, SLC71A1, SLC7A5, SLC9A8, SLC9D1, SLTM, SLX4IP, SMAD3, SMAP2, SMARCA2, SMARCC1, SMC5, SMCHD1, SMG9, SMIM29, SMIM3, SMIM5, SNRK, SNRPA, SNX10, SORL1, SOS1, SOX4, SP1, SP100, SP3, SPAG9, SPATA1, SPI1, SPIDR, SPMIP2, SPOP, SPTBN1, SPTLC2, SQSTM1, SREBF1, SREK1, SRGN, SRSF11, SRSF3, SRSF4, SRSF5, SSBP2, ST13, ST3GAL1, ST3GAL2, ST3GAL4, ST8SIA4, ST8SIA6, STAG1, STAM, STARD13, STAT1, STAT3, STAT5B, STIM1, STK10, STK11, STK17B, STK24, STK35, STK4, STK40, STOM, STRAP, STT3B, STX11, STX5, SUB1, SUCNR1, SUCO, SUMO4, SUPT20HL2, SUSD2, SUSD6, SYK, SYNCRIP, SYVN1, TAF13, TAGAP, TALDO1, TAOK3, TAPBP, TAPBPL, TAPT1, TARBP1, TARP, TBC1D14, TBC1D22A, TBC1D2B, TBCC, TBK1, TBL1XR1, TCF12, TCF3, TCP11, TCP11L2, TENT5A, TENT5C, TERF2IP, TET2, TET3, TEX2, TFAM, TFRC, TGFBR2, TGFBRAP1, TGIF1, TGIF2-RAB5IF, TGOLN2, THAP4, THAP9, THEMIS2, THOC1, THOC2, THRAP3, TIMM9, TK2, TKT, TLE4, TLK1, TLNRD1, TLR2, TM7SF3, TM9SF4, TMBIM1, TMBIM4, TMED10, TMED5, TMEM129, TMEM131L, TMEM170B, TMEM187, TMEM43, TMEM59, TMEM64, TMEM71, TMEM80, TMEM87A, TNFAIP8, TNFRSF1A, TNFRSF1B, TNK2, TNRC18, TNRC6B, TNS3, TOB1, TOB2, TOM1, TOP1, TOP2B, TOPORS, TOR1AIP1, TOX, TP53, TP53BP2, TPM4, TPP2, TRA2A, TRA2B, TRAF3IP2, TRAF5, TRAK1, TRAK2, TRANK1, TRAPPC3, TRDMT1, TRIM25, TRIM8, TRIO, TRIP12, TRMT1L, TRPV2, TSC22D2, TSC22D3, TSHZ1, TSPAN14, TSPAN2, TUBA1C, TUBA4B, TUT7, TXK, TXLNB, TXNIP, TXNRD2, TYMP, TYROBP, U2AF1, U2AF2, UBA7, UBALD2, UBASH3B, UBE2D3, UBE2H, UBE2I, UBE2J1, UBE2R2, UBE2V1, UBE2W, UBN1, UBP1, UBR2, UBR4, UBR5, UBTF, UBXN4, UCHL5, UCK2, UCP3, UGP2, UHRF2, UIMC1, UNK, UPF2, UQCRH, USF1, USP1, USP12, USP15, USP22, USP24, USP3, USP32, USP34, USP37, USP38, USP4, USP44, USP47, USP48, USPL1, UTP11, UTRN, UVRAG, VAPA, VCL, VCP, VCPIP1, VEGFA, VEZF1, VGLL4, VPS36, VPS37A, VSIR, WAC, WASF2, WDFY1, WDR26, WDR37, WDR5, WDR81, WHAMM, WIPF1, WNK1, WRNIP1, WSB1, WTAP, XBP1, XCR1, XPO1, XPO6, XRN1, XYLT1, YEATS4, YME1L1, YPEL5, YTHDF3, YWHAE, YWHAG, YWHAZ, YY1, ZBED5, ZBTB16, ZBTB18, ZBTB2, ZBTB25, ZBTB33, ZBTB7A, ZBTB7B, ZC3H10, ZC3H12A, ZC3H15, ZC3H4, ZC3H6, ZC3HAV1, ZCCHC2, ZCCHC8, ZDHHC17, ZDHHC7, ZER1, ZFAND3, ZFAND5, ZFAT, ZFP36, ZFP36L1, ZFP36L2, ZFPM1, ZKSCAN1, ZKSCAN3, ZMIZ1, ZMYM2, ZMYM5, ZNF106, ZNF107, ZNF184, ZNF207, ZNF217, ZNF267, ZNF276, ZNF280C, ZNF335, ZNF395, ZNF429, ZNF438, ZNF445, ZNF487, ZNF503, ZNF511, ZNF516, ZNF521, ZNF592, ZNF609, ZNF687, ZNF706, ZNF787, ZNF800, ZNF804A, ZNRF1, ZSCAN16, ZXDC, ZYX

Column: 41586_2026_10703_MOESM3_ESM.xlsx-ST9-Unnamed_3
Genes (1736): AAK1, ABAT, ABCA1, ABCA13, ABCA4, ABCB4, ABCC6, ABCC8, ABCD4, ABCG1, ABHD16B, ABHD2, ABHD4, ABR, ABTB2, ABTB3, ACCS, ACER2, ACOT7, ACOX3, ACTL7B, ACTN1, ACTN2, ACVR1, ACVR2A, ADAMTS1, ADAMTS15, ADAMTS17, ADAMTS2, ADAMTS20, ADAMTS7, ADARB1, ADCK1, ADCY1, ADCY3, ADCY8, ADGRA3, ADH6, ADI1, ADIPOQ, ADPRH, ADPRS, ADRA1D, ADRA2A, ADTRP, AEBP2, AFF1, AGK, AGO2, AGTPBP1, AGTR1, AGTRAP, AHCYL2, AIG1, AIPL1, AIRIM, AJAP1, AKAP1, AKAP12, AKAP7, AKAP9, AKR1B1, AKR1B15, AKR1E2, AKT3, ALDH16A1, ALDH18A1, ALDH1L1, ALDH8A1, ALG12, ALG14, ALG1L2, ALKAL2, ALOX12, ALPK1, ALX4, AMD1, AMFR, AMIGO1, AMZ1, ANAPC7, ANGPT1, ANKLE2, ANKRD27, ANKRD33B, ANKRD40, ANKRD46, ANKRD50, ANKRD66, ANKRD7, ANKRD9, ANO2, ANO3, ANXA4, ANXA5, AOAH, AP1M1, AP2A2, AP5S1, APBB2, APOC2, APP, APPL2, AQP9, ARB2A, AREG, ARFGAP2, ARFGEF1, ARHGAP23, ARHGAP24, ARHGEF12, ARHGEF2, ARHGEF28, ARHGEF3, ARHGEF4, ARK2C, ARL14EP, ARL15, ARL6IP4, ARMC7, ARRDC5, ARSB, ARTN, ASAP2, ASCC2, ASCC3, ASNS, ASPHD2, ASPRV1, ATE1, ATG101, ATG13, ATL2, ATP10D, ATP11A, ATP1B1, ATP2C1, ATP4A, ATP5MC3, ATP6V1C1, ATP9B, ATPAF2, ATXN1, AVEN, AVIL, AVL9, B3GLCT, B3GNT5, B4GALT2, B4GALT5, B4GALT6, BACH1, BAG4, BAIAP2L1, BANP, BASP1, BAZ2B, BBS9, BCAR3, BCHE, BCKDHB, BCL11A, BCL11B, BCL2, BCL2L1, BCL2L10, BFSP1, BHLHA15, BICRA, BIN3, BIRC5, BIRC6, BMAL1, BMERB1, BMP1, BMPER, BMS1, BNC2, BNIP3, BOC, BPGM, BPIFA1, BRCA2, BRD1, BRF1, BRINP2, BST1, BTBD3, BTNL8, BUD31, C10orf53, C11orf58, C11orf87, C11orf91, C12orf75, C14orf180, C14orf93, C19orf44, C19orf81, C1orf21, C2orf42, C4orf17, C4orf36, C7orf25, C9orf153, C9orf57, C9orf72, CABP2, CACFD1, CACNA1D, CACNA2D1, CACNA2D2, CACNB4, CACUL1, CAMK2A, CAMK2B, CAMTA1, CARD19, CARD6, CARHSP1, CASP3, CASP8, CASZ1, CATSPER2, CAV2, CAVIN2, CBFB, CBR1, CBR4, CCDC112, CCDC154, CCDC158, CCDC174, CCDC180, CCDC182, CCDC42, CCDC59, CCDC62, CCDC69, CCDC7, CCDC70, CCDC74A, CCDC74B, CCDC81, CCDC85C, CCDC86, CCDC9, CCDC92, CCL1, CCL20, CCL25, CCN6, CCNI, CCNJL, CCNL1, CCNP, CCSER1, CCZ1B, CD2, CD226, CD36, CD44, CD5, CD58, CD5L, CD74, CD9, CDA, CDC42EP3, CDC42EP4, CDCA8, CDCP1, CDCP2, CDH9, CDK12, CDK13, CDK5RAP2, CDKAL1, CDKN2AIP, CDPF1, CDRT15, CDYL, CDYL2, CEBPE, CELF4, CEP295NL, CEP63, CEP78, CERCAM, CFAP20, CFAP20DC, CFAP410, CFAP418, CFAP90, CFD, CHAT, CHCHD5, CHCHD6, CHD1, CHDH, CHFR, CHRM3, CHRNB1, CHRNB3, CIDEA, CILP2, CINP, CITED2, CKAP4, CLASP2, CLDN15, CLDN22, CLDN23, CLDN24, CLEC17A, CLEC2L, CLEC4E, CLIC5, CLIP2, CLIP4, CLK3, CLSTN1, CLTCL1, CMA1, CMIP, CNDP1, CNDP2, CNIH3, CNOT10, CNP, CNTLN, COA7, COBL, COBLL1, COCH, COG2, COG3, COL10A1, COL18A1, COL19A1, COL21A1, COL22A1, COL23A1, COL24A1, COL27A1, COL5A1, COL6A3, COL9A2, COLEC10, COLGALT2, COMMD5, COMMD8, COMT, COQ2, COQ7, CORO2A, CORO6, COX7A2L, COX7C, CP, CPA4, CPA5, CPAMD8, CPAP, CPD, CPLX2, CPNE8, CPNE9, CPQ, CPXM1, CR1L, CRAT, CREB3L3, CRISPLD2, CRLS1, CRMP1, CRTAM, CRYAA, CSF2RB, CSF3R, CSN2, CSNK1D, CSNK1E, CSRNP3, CST7, CST9, CTBP2, CTDP1, CTDSPL, CTIF, CTNNB1, CTNND1, CTR9, CTSO, CTSZ, CUL1, CUL2, CUL3, CWC27, CXCR4, CXXC5, CYB5B, CYB5D2, CYBA, CYP2E1, CYP2U1, CYTH3, CYTL1, CYYR1, DAGLA, DAGLB, DAP, DAPP1, DAZL, DBF4, DCAF10, DCBLD2, DCHS1, DCT, DCUN1D2, DDIT4L, DDX10, DENND2B, DEPP1, DESI2, DGCR8, DGKD, DGKI, DHCR24, DHRS4L2, DIAPH1, DIP2B, DIPK2A, DLG2, DLGAP2, DLK1, DLL1, DMBT1, DNAAF10, DNAJC14, DNAJC15, DNASE1, DNMT3B, DNPH1, DOCK10, DOCK2, DOLPP1, DOP1B, DOT1L, DPF1, DPY19L1, DPYSL5, DRC9, DRD4, DRICH1, DSC1, DTNBP1, DUSP22, DUSP5, DUSP6, DYNAP, DYRK1A, DYSF, E2F8, EBF3, EBLN2, ECHDC2, ECSCR, ECT2, EDAR, EDIL3, EDN2, EFCAB11, EFNA5, EGR1, EGR3, EHD2, EHMT1, EIF1, EIF4E3, EIF4G1, ELAC2, ELF3, ELOVL3, ELP1, EMC2, EMC8, EMCN, EME1, EMILIN3, EML1, EML6, EMX1, ENAH, ENGASE, ENTREP2, EPB41L4B, EPDR1, EPHA7, EPHB1, EPS8L3, ERCC3, ERCC4, ERI1, ERN1, ERRFI1, ESD, ESF1, ESM1, ESYT1, ETV6, EVA1B, EXOC6B, EXT1, EYS, F7, FAAP24, FABP6, FAM117A, FAM120B, FAM124B, FAM133B, FAM151A, FAM167A, FAM168B, FAM174C, FAM180A, FAM219A, FAM227A, FAM228A, FAM3B, FAM3D, FAM47E, FARSB, FASLG, FBLN7, FBN2, FBXO15, FBXO32, FBXO7, FBXW9, FCHO1, FCN1, FCN2, FEZ2, FGD3, FGF14, FGF18, FGF19, FGFBP1, FGFR1, FGFR2, FGFR3, FGFRL1, FGGY, FILIP1L, FLOT1, FLRT1, FLRT3, FLT1, FLT4, FNDC3A, FOSL1, FOXF1, FOXK2, FOXL1, FOXN2, FOXO1, FOXQ1, FOXS1, FPR1, FRYL, FSCB, FSCN1, FTMT, FXYD1, FZD5, FZD7, FZR1, G6PC1, GAB2, GABARAPL2, GABRG2, GADD45B, GAL3ST2, GALNS, GALNT14, GALNT17, GALNT2, GALNT5, GALR1, GANC, GAPVD1, GAS2L1, GAS7, GASK1A, GATAD2A, GATB, GBA2, GBE1, GBX2, GCOM1, GDF10, GDI2, GDNF, GFAP, GFRA4, GHRHR, GIMAP8, GJA10, GKAP1, GLCCI1, GLI2, GLI4, GLIS1, GLMN, GLP2R, GNA12, GNAT3, GNG4, GNG7, GOLGA3, GOLGA7, GOLT1A, GOSR2, GPAM, GPD2, GPER1, GPHN, GPI, GPR146, GPR153, GPR17, GPR18, GPR3, GPR68, GPR88, GPRC5B, GPRC5C, GPRIN2, GPT2, GPX6, GRB10, GRHPR, GRID1, GRIK2, GRIK3, GSE1, GSG1L, GTF2A1, GTF2IRD1, GUCA2A, GXYLT2, H2AC13, HACE1, HADHB, HAPSTR1, HAS3, HDAC4, HECTD2, HERC1, HES1, HES3, HGD, HGF, HHAT, HIVEP2, HIVEP3, HJURP, HK1, HK2, HLA-DMB, HLA-DPA1, HLA-DRA, HMGCLL1, HNMT, HNRNPLL, HOXA9, HPS3, HPS4, HRH4, HS3ST4, HSD3B7, HSDL1, HSPG2, HTR1F, HTRA3, HTT, HUS1, HVCN1, IBSP, ICA1L, ICOS, IDNK, IER3, IFT27, IFT52, IGFBP5, IGFN1, IGHMBP2, IGSF9B, IKBIP, IKZF3, IL15RA, IL17RE, IL1R1, IL32, IL34, IL6R, IL7R, IMPA2, ING4, ING5, INHBA, INHBC, INKA2, INPP5A, INPP5B, INSIG1, INSIG2, INSM1, INTS1, IP6K3, IPO11, IPPK, IQSEC1, IRF4, IRF5, IRF7, IRGC, IRX1, IRX3, IRX5, ISCA2, ITGA8, ITGB6, ITPR2, ITSN2, IVNS1ABP, IYD, JARID2, JAZF1, JCAD, JDP2, JKAMP, JMJD4, KANK1, KCMF1, KCNA4, KCNAB2, KCND2, KCNG1, KCNG2, KCNH8, KCNJ12, KCNK13, KCNK9, KCNQ1, KCTD12, KCTD15, KCTD5, KCTD7, KDM1B, KDM4B, KDM8, KDSR, KHDRBS2, KHDRBS3, KIAA0040, KIAA1217, KIAA1549, KIF13B, KIF26A, KIF26B, KIF4B, KIT, KL, KLC1, KLF13, KLF4, KLF6, KLHDC10, KLHL26, KLHL29, KLHL8, KMT5A, KRCC1, KRT17, KRT222, KRTAP12-4, KRTAP19-8, KRTAP29-1, KSR1, L3MBTL4, LACTBL1, LAMC1, LAMC3, LAMP1, LAPTM4A, LARP1, LDLR, LDLRAD4, LEP, LETM1, LGALS3, LGMN, LHCGR, LHPP, LHX3, LHX4, LHX8, LIF, LIG3, LIMS1, LIPG, LIX1L, LMAN1, LMO3, LMTK3, LMX1B, LONRF1, LONRF2, LOXHD1, LOXL4, LPCAT3, LPIN1, LRP3, LRPAP1, LRRC27, LRRC30, LRRC47, LRRC70, LRRC8A, LRRFIP1, LRRIQ3, LRRN1, LRTM2, LSM14A, LTV1, LY96, LYPD3, LYPLA1, LYRM1, LYST, MACROH2A1, MAD1L1, MAEA, MAF, MALSU1, MAMDC2, MAML1, MAP1LC3C, MAP2K2, MAP4K4, MAP7D1, MAPK13, MAPK3, MAPRE1, MARCKS, MAST2, MBOAT1, MBP, MBTPS1, MC2R, MC5R, MCFD2, MCHR2, MCPH1, MCU, MDFI, MDH2, MED26, MED28, MED30, MED9, MEIS1, MFAP3L, MFSD6L, MGMT, MICALL2, MICU1, MINDY4, MKX, MLLT1, MLLT10, MMD, MMP1, MMP17, MMP9, MNT, MOAP1, MPEG1, MPO, MPPE1, MPRIP, MPV17, MRAS, MRC2, MRFAP1, MRPL15, MSH6, MSL2, MSRA, MSRB3, MST1R, MTAP, MTCL1, MTFR1, MTHFD2L, MTMR12, MTMR2, MTPN, MTSS2, MUCL1, MVB12B, MXRA7, MYH14, MYO18A, MYO1B, MYO1G, MYOM2, MYRF, MYRFL, MYT1, NAA35, NACA2, NADK, NANOS1, NAPA, NAT10, NATD1, NAV1, NAV3, NBEA, NBEAL1, NCAPG2, NCK2, NCKIPSD, NCLN, NDEL1, NDRG4, NDST4, NDUFC1, NDUFS1, NEBL, NECTIN1, NEDD9, NEIL3, NEK1, NEK6, NEK7, NEURL3, NFAM1, NFATC1, NFIA, NGEF, NGF, NHEJ1, NIBAN2, NID1, NIN, NIPAL2, NIPAL4, NKAIN3, NKD1, NKIRAS2, NKX2-2, NKX2-6, NKX6-2, NLGN1, NLRC5, NME2, NMT1, NMT2, NOD1, NOL10, NOL12, NOL4L, NOX5, NPAT, NPHS2, NPTX1, NPY4R, NR1I2, NR2F2, NRF1, NRIP1, NRP1, NRP2, NRROS, NRXN3, NSD2, NSRP1, NSUN2, NT5DC2, NTAN1, NTM, NTNG2, NTPCR, NUAK2, NUB1, NUDT16L1, NUDT3, NUDT7, NUMBL, NUP210, NUP58, NXNL2, ODAD1, ODAD2, OGFOD1, OR10AD1, OR2AE1, OR4B1, OR56B1, ORAI1, ORAI2, ORM1, OSBP2, OSBPL3, OSCP1, OSGIN1, OSGIN2, OSTF1, OTULINL, OVGP1, P2RY14, PABPC1, PACRG, PACS1, PACSIN2, PADI2, PAICS, PAK6, PALM2AKAP2, PANX1, PAPLN, PAPPA, PAPPA2, PARD3, PARD6G, PARN, PARP1, PARVG, PATJ, PAX7, PBX4, PCCA, PCDH15, PCDHA2, PCNX1, PCOLCE, PCTP, PDE4C, PDE4D, PDE7B, PDGFA, PDGFC, PDGFRA, PDGFRB, PDGFRL, PDIA5, PDK2, PDLIM5, PDP1, PDPN, PDXDC1, PDXK, PEF1, PELI2, PEX10, PEX11G, PEX14, PEX5L, PGAM5, PGBD5, PGS1, PHC2, PHETA1, PHF3, PHKG2, PHYKPL, PID1, PIEZO1, PIEZO2, PIK3AP1, PIK3R1, PILRA, PIP5K1C, PJA2, PKP1, PLA2G2A, PLA2G2C, PLA2G4A, PLA2G4D, PLAAT5, PLAGL2, PLAUR, PLCB4, PLD5, PLEC, PLEKHA5, PLEKHF1, PLEKHG6, PLPPR1, PLXNA4, PNLIPRP3, PNOC, PNP, PNPLA1, POLR2D, POSTN, PPARG, PPARGC1B, PPDPFL, PPP1CB, PPP1R12A, PPP1R12B, PPP1R15B, PPP1R18, PPP1R27, PPP1R3A, PPP2R1B, PPP2R3A, PPP2R5C, PRDM11, PRDM5, PREP, PRF1, PRICKLE2, PRKAA1, PRKAG2, PRKCE, PRKCZ, PRLR, PRND, PRPF8, PRR16, PRR5L, PRRC2B, PRRT2, PRRT4, PRSS12, PRSS38, PRXL2B, PSD3, PSMB1, PSMB7, PSMD1, PSMD5, PSMG4, PSTPIP1, PTCH1, PTGER2, PTGFRN, PTGIS, PTH2, PTH2R, PTHLH, PTK2, PTK2B, PTPN23, PTPN6, PTPRA, PTPRE, PTPRG, PTPRJ, PTPRK, PTPRM, PTTG1IP, PUM3, PXDN, PXDNL, PXK, PXYLP1, PYCR1, PYGB, PYY, QKI, QRSL1, QSOX1, QTMAN, RAB11FIP3, RAB14, RAB32, RAB3GAP2, RAB40C, RAB4A, RAB5B, RAB8B, RABEP2, RABL2B, RAD18, RAD21, RAD23B, RALGPS2, RAP1GAP, RAP2A, RAPGEF5, RAPGEF6, RARB, RARS1, RASA3, RASAL1, RASD1, RASL11B, RASSF5, RBCK1, RBM46, RBMS1, RBPJ, RBPMS2, RBSN, RCN1, RCVRN, RDH10, RDH14, RDH5, REEP6, REL, RELB, REST, RET, RETN, RETREG1, REXO1, RFC4, RFLNA, RFLNB, RFX8, RFXAP, RGS3, RHBDD3, RIN3, RIOK2, RIOK3, RIPOR2, RIPOR3, RMDN2, RNASE6, RNASET2, RNF145, RNF152, RNF19B, RNF213, RNF24, RNH1, ROBO1, ROGDI, RPL22L1, RPL32, RPS24, RPS6KA1, RPS6KA2, RPS6KC1, RPSA2, RPTOR, RPUSD1, RPUSD3, RPUSD4, RRAGC, RRAS2, RRBP1, RREB1, RSPO3, RSRC1, RTN1, RTP4, RUFY3, RUNX2, RXFP2, RXRA, RYBP, RYR3, S1PR3, SALL1, SALL3, SAMD12, SART1, SCAP, SCARA5, SCCPDH, SCML4, SDHB, SDHC, SDK1, SEC24B, SEC61B, SEC61G, SELENON, SEMA3A, SEMA3C, SEMA4B, SEMA4C, SEMA6A, SERGEF, SERINC5, SERPINA11, SERPINA4, SERPINB2, SERPINB6, SERPINB9, SESN3, SETD2, SFMBT2, SFRP1, SFXN4, SFXN5, SGMS1, SH2B2, SH2D4B, SH3BP4, SH3GL1, SHB, SHQ1, SHROOM1, SIAH1, SIAH3, SIGLEC15, SIM1, SIPA1L2, SIRPA, SIRT3, SKAP2, SLAMF1, SLC16A7, SLC17A9, SLC19A1, SLC1A3, SLC22A11, SLC22A16, SLC22A23, SLC23A2, SLC25A13, SLC25A25, SLC25A37, SLC25A42, SLC25A46, SLC25A47, SLC27A2, SLC27A3, SLC2A12, SLC2A4RG, SLC2A8, SLC30A1, SLC35B1, SLC35B4, SLC35D1, SLC35E2B, SLC35F6, SLC35H1, SLC37A1, SLC38A12, SLC38A3, SLC38A4, SLC39A11, SLC39A8, SLC41A1, SLC41A3, SLC45A4, SLC46A1, SLC51A, SLC5A1, SLC66A3, SLC7A1, SLC7A10, SLC9A3, SLC9A9, SLFN5, SLIT3, SLTM, SMAD2, SMAD3, SMAD7, SMARCA2, SMCO4, SMG6, SMIM12, SMIM14, SMIM21, SMIM30, SMYD3, SNCAIP, SNRPB2, SNTB1, SNTG1, SNX13, SNX18, SNX2, SNX22, SNX29, SOD3, SOX14, SP4, SPACA9, SPAG16, SPATA18, SPEG, SPHKAP, SPIRE2, SPMIP10, SPMIP3, SPON2, SPOPL, SPPL2C, SPPL3, SPRY2, SPTAN1, SPTB, SPTBN1, SPTY2D1, SRP14, SRSF8, SS18L1, SSBP2, SSC5D, SSH1, SSPN, SSR3, SSTR2, SSTR4, SSTR5, SSU72, ST3GAL1, ST3GAL4, ST6GAL1, STAB1, STAC2, STAG1, STARD3, STATH, STAU2, STIP1, STK10, STK11, STOM, STOX2, STRN4, STX2, STXBP5, SUGT1, SULF2, SULT1A1, SULT1C2, SUN2, SURF2, SYN3, SYNDIG1, SYNE3, SYNGR2, SYNJ2, SYNPO, SYNPO2, SYT12, SYT15, SYT2, SYT5, SYTL2, TAB2, TACC2, TACR2, TAF4, TAFA5, TAMALIN, TANGO2, TARP, TASP1, TAX1BP1, TBC1D12, TBC1D22A, TBC1D24, TBC1D5, TBC1D9B, TBX18, TBX3, TCF7L1, TCF7L2, TCFL5, TCN1, TCP10L, TCP11, TDRD5, TEAD4, TENM4, TENT4A, TENT5B, TENT5C, TESC, TET2, TEX101, TEX29, TFAP2C, TFCP2, TFDP2, TFEB, TFF1, TFF2, TFF3, TFIP11, TGFBRAP1, THAP3, THAP4, THBS2, THBS4, THNSL2, THRAP3, THRB, THSD7A, THSD7B, THY1, TIFAB, TIMP3, TINCR, TIPE3, TJP2, TLE1, TLE3, TLE6, TLL1, TLR2, TLR4, TM4SF19, TM4SF4, TMC1, TMC4, TMCC3, TMEM11, TMEM120A, TMEM125, TMEM134, TMEM150B, TMEM154, TMEM161A, TMEM165, TMEM167B, TMEM178A, TMEM18, TMEM184B, TMEM204, TMEM216, TMEM225B, TMEM243, TMEM272, TMEM38B, TMEM43, TMEM44, TMEM52, TMPRSS5, TMPRSS9, TMTC2, TMTC3, TMX1, TNFAIP3, TNFAIP8, TNFRSF11A, TNFRSF11B, TNN, TNRC18, TNRC6B, TNS3, TNXB, TOB1, TOGARAM2, TOR1AIP2, TOR4A, TP73, TPCN2, TPD52L2, TPM4, TPO, TPST1, TRAF3IP2, TRAF6, TRAF7, TRAK1, TRAP1, TRAPPC10, TRERF1, TRIM14, TRIM36, TRIM44, TRIM47, TRIM49D1, TRIM55, TRIM71, TRIOBP, TRMT5, TRMT61A, TRNT1, TRPS1, TSEN2, TSKU, TSLIG1, TSN, TSPAN17, TSPAN18, TSPAN2, TSPAN32, TSPAN5, TSPO, TST, TTC34, TTC7B, TTC8, TUBGCP6, TUT4, TXK, TXNDC5, TXNRD2, UBAC1, UBALD1, UBE2D2, UBE2I, UBE2L3, UBE2QL1, UBE2W, UBE4B, UBXN7, UCK1, UCN2, UFM1, ULK1, ULK4, UNC13D, UNCX, UNG, UQCR10, UQCRFS1, USP36, USP40, USP50, USP7, UST, UTRN, UXS1, VAMP3, VAMP4, VASH2, VCAN, VCF1, VCL, VEGFC, VHLL, VIPR2, VLDLR, VNN1, VPS13C, VPS36, VPS53, VSIR, WBP1L, WDFY3, WDR18, WDR37, WDR93, WFIKKN1, WHAMM, WIPI2, WLS, WNT3, WNT7B, WRNIP1, WSB2, WWC2, XPO7, XRCC2, XRCC3, XXYLT1, XYLT1, YEATS2, YWHAQ, ZAP70, ZBED4, ZBTB16, ZBTB20, ZBTB46, ZBTB48, ZBTB7C, ZC3H12C, ZDHHC14, ZDHHC18, ZDHHC2, ZDHHC24, ZDHHC7, ZFAND3, ZFHX3, ZFPM2, ZKSCAN2, ZMAT3, ZMIZ1, ZNF107, ZNF124, ZNF138, ZNF160, ZNF202, ZNF235, ZNF273, ZNF319, ZNF354A, ZNF365, ZNF385B, ZNF43, ZNF431, ZNF473, ZNF48, ZNF487, ZNF493, ZNF518B, ZNF543, ZNF556, ZNF562, ZNF57, ZNF580, ZNF646, ZNF678, ZNF680, ZNF687, ZNF7, ZNF706, ZNF746, ZNF750, ZNF777, ZNF778, ZNF786, ZNF804A, ZNF808, ZNF823, ZNF827, ZNF831, ZNF85, ZNF99, ZNRF1, ZPLD1, ZSCAN25, ZSWIM5, ZSWIM6
